Gene lists read by software from the paper's tables and supplementary files (Rummagene). Names were converted to human gene symbols, whatever the organism studied; row order is not kept.

Genes (914): SLC18B1 HAVCR2 RPSA RPS27 CHIT1 WIPI1 TAPBP FLI1 LPAR6 PARP14 IFI44L TMSB4X OLFML3 SIGLEC10 BMP2K ASAH1 TGOLN2 GAB2 CLIC1 PPIA HLA-DRB5 USP15 SMCO4 CCR1 TMBIM6 SERTAD2 DENND4C FCER1G PARP4 RBM47 AGO4 ZYG11B RPL5 CDCP1 CHST11 SH3TC1 CYP27A1 HIF1A MYL6 CDC50A FCGR2A APOC2 RCBTB2 CCDC12 GLDN FGR RSRP1 LILRB4 RNASEK CD9 RPS23 BAX FAM20A THEMIS2 SAMD4A HLA-DQB1 TNFSF13 COLGALT1 ITGAX MGST2 RPS18 SERPINB6 NAGK SMAD7 FYB1 LPL ATP6AP2 RPL4 RCSD1 NME2 TRPM2 SLC2A9 ID2 ARF1 LGALS3 OLR1 GNG10 ADAR SLC25A6 PTPRC PSMA7 SUSD6 CEBPD ATP2B1 GRAMD1B SCPEP1 HLA-DMA HLA-A CDK14 ANOS1 SYK FCGR1A LSP1 S100A1 MT-ATP6 COX7C PKM SLCO2B1 PSTPIP2 PTPN2 TRIM27 GLUL GPR155 PRKCD CDC42SE1 ATP6AP1 PTBP3 UBXN1 RPL6 MFSD1 NINJ1 HPSE KLHL8 LYN CSF1R SLA CLEC7A IL1RAP CREBL2 RPL41 HLA-DRB1 CAST RPS14 DDX60L GNAI3 PLA2G7 NOTCH2 RPL26 STX6 ARPC1B TNFRSF11B ST8SIA4 SLC15A3 FYRD1 SNX10 TNFSF12 TRIM22 IL4R DLEU7 PDCD4 MMP2 HLA-DRA RPL8 SP100 GAA CHSY3 MTHFD2 DYNLT1 TMT1A RPL13A MSR1 SIGLEC9 RNASE1 SKIL RNASET2 ARL6IP1 NFKBIA FMN1 MMP24OS CD164 ARHGAP24 MANBA APOC1 CFAP97 IDS TNFRSF1A HSPA5 SSH1 MYO1F RPL23 CD99 PSAP ANXA11 RPL21 STARD13 ZFP36 ZNF804A P4HB PRKCE PELI1 ATF6 GNS RALGAPA2 RNASE6 RPS4X RPS15A CTDNEP1 VASH1 CDC42 FGD2 ASXL2 H3-3A EIF4A1 CNBP CEPT1 PPARG SLC11A1 HNMT FAM20C PLSCR1 EIF3F WASF2 NCEH1 LY96 FNIP2 ZNF438 RAC1 MYDGF RPL36AL SOD2 M6PR RPL22 CKLF EEF1D RPL17 MT2A UGCG RPL37A TMEM119 LILRB1 DPYD CXADR VEGFB CPEB4 SOAT1 CD81 SARAF PIK3IP1 RPL29 SRSF7 PPT1 OSTM1 ADCY3 TMA7 IRAK3 FLVCR2 ZFP36L1 LTC4S SEC14L1 SLC7A7 FOS LAP3 KIFC3 HCLS1 DOP1B CNPY3 PABPC1 PTPN12 RUNX2 SYTL3 EIF2AK2 CTSS SPIDR STX7 TPT1 RPS12 RPS6KA1 TGFB1 PDE3B MT-ND4 POLD4 VSIG4 CAPZA2 SIPA1L2 LTBR MT-CO1 CD4 ARPC3 S100Z RPL24 PDXK NUPR1 APOE SLAMF8 FRRS1 FPR3 CD37 CD74 PYGL CMTM6 CD86 TBC1D2B COX4I1 PCBP1 TM6SF1 TNFSF13B RBMS1 CHCHD7 CIITA ITGAM RAB5C TM7SF3 TMEM219 ARHGDIB SCAMP2 VIM OSTF1 PTPN18 ARAP1 ABI3 ARRB2 ITGB2 ZFP36L2 RPL11 TLN1 TFEC SLC1A3 JAK1 CTSH MBD4 CCNI ERP29 VAV1 HADHA SRGAP1 DUSP1 RPS20 NFE2L2 TLR1 CANX RNF13 CTSA THBD OAS1 TGIF1 MT-ND5 DENND4B ARPC5 AKR1B1 RPL10 FCGBP C1QA HLA-DPA1 BTG2 LRP1 RPS25 SMS C5AR1 AXL HTRA1 ZYX GPR34 MITF PRKCH BASP1 C1QB NAIP ACTG1 DDIT4 CARD8 DACT1 TPRG1 NFIL3 RPLP1 PILRA GIMAP4 TGFBR2 PROS1 GSTP1 NT5C2 S100A11 PHC2 CREG1 FPR1 MR1 MARCHF2 CTSB RPL3 SIRPB2 RPS3 RPS24 CYBC1 FRMD4A GABARAP GAL3ST4 ADORA3 ANXA5 GPD2 FES ATP5F1E SERPINB1 RPS7 RASSF4 CEBPA RACK1 PTMS SERINC1 RNH1 EIF1 ARHGAP18 ISCU RPL7A ACTR2 SDCBP STK4 TCAIM SWAP70 FLOT1 RAB31 RAB20 RPL18A DTNBP1 SPP1 FCGRT CXCR4 MCL1 RPL36 DENND2B MT-ND1 GSAP JUNB HEXA SPCS3 GNB4 CERT1 IL17RA GRB2 PTMA BRI3 H3-3B RPL12 RPL38 ENG KCNJ5 FMNL1 LGALS9 ADPGK TANGO2 RPL23A JTB CD302 GGA1 SERF2 RPL18 CD68 RGS10 CD63 VSIR ZNF700 IFI44 ATF4 RNF213 PIK3AP1 MLXIP MAP3K20 HMGN1 CPQ ALOX5AP CFD TREM2 ALDH1A2 RPL31 ELF1 SAMHD1 SERPING1 TLR2 SIRPA SLC47A1 SLC35F6 ANXA2 PLXNB2 TUT7 FCGR2B NAP1L1 PCED1B ABHD12 RUNX1 PARP9 SOCS3 NPM1 UQCRB NCF2 C9orf72 FEZ2 RPS3A FKBP15 MAP3K8 CSGALNACT1 SIGLEC8 RAP2B BTF3 CD84 TMIGD3 TPP1 MRPL41 ADGRE2 DARS1 GPCPD1 DRAM2 LACTB WNT5A GRN IL10RA LGMN CAP1 MX2 RPS21 INTS10 LPCAT2 RGL3 USF2 IFI16 DPP7 MAP3K3 RPS5 MT-ND3 COMMD6 PYCARD GCA OS9 RPN2 ALPK1 GPSM3 TRHDE GPR183 TNFAIP2 RPL27A DCP2 ITPRIPL2 B2M CST3 RPL36A LMAN1 GRINA CREB3L2 SELPLG RPL30 DENND2D BNC2 NPL ATG7 RPS28 PTAFR TMSB10 GOLPH3 ZMAT3 CSTB LITAF GPR65 TNFRSF10D CD163 TGFBR1 ARL6IP5 SP110 MAFB PTPN1 CCDC40 RASAL2 ABCC3 PABPC4 ARHGEF40 RPL15 ACSM5 ATP1B3 S100A4 CTSL BST2 GOLIM4 SPRY1 PLEC HERPUD1 IL13RA1 RPS27L HLA-DQA1 BHLHE40 SLC16A3 ETV6 LAPTM5 STAT5A SLC37A2 MAF PLD4 EYA2 LMBRD1 GAB3 LY86 ABL2 IFNGR1 ATP5MC2 RPS11 MT-ND4L EVI2B NHSL1 FCGR3A AUP1 EEF1B2 CYFIP1 CSF2RA EML4 ACTB PRAM1 EEF2 TNS1 CMTM7 HS2ST1 PECAM1 HEXB SF1 STEAP3 GLIPR1 TLR7 PLD3 RHOA CTSZ DAZAP2 IGSF6 TLR5 TBC1D14 FXYD5 FAM177B EIF4A2 ITGB1 NAMPT HRH2 TG MACROH2A1 ARHGAP10 OAZ1 VPS29 TMEM176B RPS19 NACA RPL37 RPL35A TUBB REX1BD GPATCH2L YWHAB NABP1 PLXNC1 RPS15 ELL GALNT10 SYNGR2 ADAP2 LIMS1 CAPZA1 MERTK CD300A SLC2A5 RPL19 STOM MTDH HLA-B RPL35 CPVL CEBPB STX12 ATP2B4 SPI1 CHCHD10 TYMP MGAT1 BTG1 CFL1 CTSD RPS6 IER3 SLC25A3 TMBIM1 TBC1D8 RPL39 TSC22D3 EEF1A1 ABCA1 PFDN5 RAB27A TXNIP AKR1A1 RPL7 SHOC1 SRSF2 IL18 MT-CYB SELENOH GRAMD1A APMAP FTL RHOG RPL9 A2M LIPA NRP1 BTK IRF9 MDM2 BHLHE41 TMED9 CD44 MGAT4A ABCG1 RPLP2 IRF2BP2 IL10RB CH25H CHI3L1 HM13 FARP1 EFCAB14 PRDX1 SH3BGRL RPL27 TNFRSF1B LCP2 LTA4H AQP9 GNAS LRRK2 IFI30 KCTD12 NOP53 TOMM7 VPS35 ITM2B TPM3 RPL34 NCKAP1L TYROBP RPS2 HLA-E GPX4 RPS16 SLC2A3 CD14 HSP90B1 ATP6V0C CYBB FNDC3B PLAUR CD53 ATP6V0E1 SRGAP3 ALOX15B F11R EIF1AX ETS2 CCM2 DMXL2 OTULINL C6orf62 RPL13 DNASE2 ARHGAP26 PRPF38B MS4A7 CPM C3AR1 IFNAR1 PTPRG AIF1 ATP6V1F EPSTI1 PPP1R3B FAU IGF2R MAN2B1 HAMP RPS13 SUSD1 EEF1G PRDM1 ERICH1 PIM1 DISP1 TNPO1 TSPAN14 S100A6 LAPTM4A APLP2 DDX24 LGALS1 HLA-DMB LAMP1 FTH1 CAPG NEK6 SPPL2A NPC2 RPLP0 SLC1A5 PPP1R18 ATP6V1B2 RPS29 PFN1 ACER3 MARCKS ATG16L2 MT-ND2 RPS8 MS4A6A YBX3 IQGAP2 AP1B1 KLHL5 NLRC5 BCAP31 RPL32 LST1 HCK RPS9 ALDH2 TPK1 PLXND1 UBA52 FGL2 MXD4 GNAI2 DDX5 PHYKPL ARL5A LDHA HLA-DPB1 MT-CO2 TUBA1B GSDME YBX1 XAF1 FLOT2 EIF4G2 CYBA EEIG2 STAT6 NIBAN1 SAT1 MAN1A1 TRIM38 TNS3 GAPDH SELENOF RPL28 MIS18BP1 CD59 RPS27A SPSB1 CALR HGF TIMP2 SCIN ATP6V0B MNDA ATP5F1D GK TASL KCNAB2 DAB2 RNF149 SAMD9L GALC MX1 TBXAS1 SORL1 CXCL16 RIN3 TSPO RPS10 C1QC TFRC GM2A KCNMA1 KLHL6 DPEP2 LAIR1 PLTP PNRC1 ITGAV RGS1 HLA-C DHRS7 DSE IER5L CSF3R TPCN1 MT-CO3 PPP1R12A TBC1D16 TMEM51 SERPINE1 EIF2S3 TMBIM4 NUMB RPL14 PTGS1 DPP4 NRP2 CREM PARVG CMTM3 SLC40A1 SERP1 APPL1 MS4A4A PIK3R5 ABHD2 CDKN1A SRGN GYPC YWHAH RPS17 CMKLR1 HIPK3 SET RPL10A GPNMB C3 UNC93B1 ALOX5 LIMK2 CORO1A SLC11A2 SLC29A1 ZFX CTSC IRAK4 RGS19
Column: 41586_2024_7167_MOESM3_ESM.xlsx-DEGs_MAMS-Schirmer_et_al_2019

Genes (115): RPLP1 MT-ND2 MT-CO1 RPS3 TPT1 CD74 TPRG1 TMSB4X RPL18A RPL36 RPS24 RPS28 RPL19 MT-CO3 FMN1 GAPDH CTSD RPL21 EEF1A1 RPL31 RPL13A TLR2 ACSL1 RPL37 TMEM163 RPL36A MT-ND3 RPL12 RPL23A CST3 MS4A7 RPS16 GALNTL6 APOC1 STARD13 RPS23 CD63 RPL28 ATP5F1E TYROBP HLA-DPA1 SRGAP1 RBM47 C1QB C1QC RPL18 RPL39 FTH1 RPS21 RPL41 FAU RPL34 RPS27 MSR1 DPYD HLA-DRB5 HLA-DRA RPS25 RPL11 RPL37A RPS15 MT-CYB RPL35 HSPA1A RPL10 MT-ATP6 SRGN HS3ST2 RPL13 GK MTSS1 HLA-DQB1 RPS18 PRKCE RPL32 RPS20 RPS11 APOE RPS19 MT-ND1 RPS14 HLA-A MT-CO2 TMSB10 PSAP ACTB SPP1 RPS8 RPL26 HSP90AA1 FAM20A HLA-DRB1 B2M NUPR1 RPS29 CLU RPS9 HLA-DPB1 RPL3 RPS6 RPS12 CPM RPL23 RPL38 HLA-B FTL KCNMA1 RPLP2 MT-ND4 RPS27A RPL27A SLC1A3 RPS17 RPS2 CD163
Column: 41586_2024_7167_MOESM3_ESM.xlsx-DEGs_MAMS-Absinta_et_al_2021

Paper: PMC10990929
